Paper: PMC13645519
Gene lists read by software from the paper's tables and supplementary files (Rummagene). Names were converted to human gene symbols, whatever the organism studied; row order is not kept.

Column: Table1.docx-0-Gene
Genes (107): ADAR, AIFM1, AIM2, AKT3, APAF1, APPL1, AXL, BAK1, BAX, BMF, BNIP3L, BOK, CASP1, CASP10, CASP12, CASP2, CASP3, CASP4, CASP5, CASP6, CASP7, CASP8, CASP9, CD14, CFLAR, CHMP2A, CHMP2B, CHMP3, CHMP4A, CHMP4B, CHMP4C, CHMP6, CHMP7, CHUK, CRADD, CYCS, DCN, DFFA, DFFB, DIABLO, E2F1, ELANE, FADD, FAS, FASLG, GPX4, GSDMA, GSDMB, GSDMC, GSDMD, GSDME, GZMA, GZMB, HMGB1, HMGB2, IGF1, IL18, IL1A, IL1B, IL6, IRF1, IRF2, LY96, MAP3K7, MEFV, MLKL, NAIP, NLRC4, NLRP1, NLRP3, NLRP6, NLRP7, NLRP9, NOD1, NR2C2, PARP1, PLCG1, PPP3R1, PRKACA, PSTPIP2, PYCARD, RBCK1, RIPK1, RIPK3, RNF31, TAB2, TAB3, TFDP1, TICAM1, TLR3, TLR4, TNF, TNFAIP3, TNFRSF10A, TNFRSF10B, TNFRSF1A, TNFSF10, TP53, TP63, TP73, TRADD, TRAF2, UACA, UNC5B, YWHAE, YWHAG, ZBP1
